Paper: PMC7954600
Source: Rummagene, which extracts columns of genes from supplementary tables. Genes are given as human symbols even where the study used another organism, and not in the table's order.

Column: jci-131-138267-s057.xlsx-S2-Gene
Caption: Supplemental Tables 1-19
Genes (6): NDUFA11, NDUFA7, NDUFB6, NDUFC2, NDUFS2, NDUFS8

Column: jci-131-138267-s057.xlsx-S6-Unnamed_2
Caption: Supplemental Tables 1-19
Genes (40): DNAJC30, MT-ND1, MT-ND3, MT-ND4, MT-ND5, MT-ND6, NDUFA1, NDUFA10, NDUFA11, NDUFA12, NDUFA13, NDUFA2, NDUFA3, NDUFA5, NDUFA6, NDUFA7, NDUFA8, NDUFA9, NDUFAB1, NDUFB1, NDUFB10, NDUFB11, NDUFB3, NDUFB4, NDUFB5, NDUFB6, NDUFB7, NDUFB8, NDUFB9, NDUFC1, NDUFS1, NDUFS2, NDUFS3, NDUFS4, NDUFS5, NDUFS6, NDUFS7, NDUFS8, NDUFV1, NDUFV2

Column: jci-131-138267-s057.xlsx-S6-Unnamed_12
Caption: Supplemental Tables 1-19
Genes (40): DNAJC30, MT-ND1, MT-ND3, MT-ND4, MT-ND5, MT-ND6, NDUFA10, NDUFA11, NDUFA12, NDUFA13, NDUFA2, NDUFA3, NDUFA5, NDUFA6, NDUFA7, NDUFA8, NDUFA9, NDUFAB1, NDUFB10, NDUFB11, NDUFB3, NDUFB4, NDUFB5, NDUFB6, NDUFB7, NDUFB8, NDUFB9, NDUFC1, NDUFC2, NDUFS1, NDUFS2, NDUFS3, NDUFS4, NDUFS5, NDUFS6, NDUFS7, NDUFS8, NDUFV1, NDUFV2, NDUFV3

Column: jci-131-138267-s057.xlsx-S6-Unnamed_24
Caption: Supplemental Tables 1-19
Genes (40): DNAJC30, MT-ND1, MT-ND3, MT-ND4, MT-ND5, MT-ND6, NDUFA1, NDUFA10, NDUFA11, NDUFA12, NDUFA13, NDUFA2, NDUFA3, NDUFA5, NDUFA6, NDUFA7, NDUFA8, NDUFA9, NDUFAB1, NDUFB1, NDUFB10, NDUFB11, NDUFB3, NDUFB4, NDUFB5, NDUFB6, NDUFB7, NDUFB8, NDUFB9, NDUFC2, NDUFS1, NDUFS2, NDUFS3, NDUFS4, NDUFS5, NDUFS6, NDUFS7, NDUFS8, NDUFV1, NDUFV2

Column: jci-131-138267-s057.xlsx-S6-Unnamed_38
Caption: Supplemental Tables 1-19
Genes (40): DNAJC30, MT-ND1, MT-ND3, MT-ND4, MT-ND5, NDUFA1, NDUFA10, NDUFA11, NDUFA12, NDUFA13, NDUFA2, NDUFA3, NDUFA5, NDUFA6, NDUFA7, NDUFA8, NDUFA9, NDUFAB1, NDUFB1, NDUFB10, NDUFB11, NDUFB3, NDUFB4, NDUFB5, NDUFB6, NDUFB7, NDUFB8, NDUFB9, NDUFC2, NDUFS1, NDUFS2, NDUFS3, NDUFS4, NDUFS5, NDUFS6, NDUFS7, NDUFS8, NDUFV1, NDUFV2, NDUFV3

Column: jci-131-138267-s057.xlsx-S11-Unnamed_4
Caption: Supplemental Tables 1-19
Genes (65): COX4I1, COX5A, COX5B, COX6A1, COX6B1, COX6C, COX7A2, COX7A2L, COX7C, COXFA4, CYC1, MT-CO1, MT-CO2, MT-CO3, MT-CYB, MT-ND1, MT-ND3, MT-ND4, MT-ND5, MT-ND6, NDUFA1, NDUFA10, NDUFA11, NDUFA12, NDUFA13, NDUFA2, NDUFA3, NDUFA5, NDUFA6, NDUFA7, NDUFA8, NDUFA9, NDUFAB1, NDUFB1, NDUFB10, NDUFB11, NDUFB2, NDUFB3, NDUFB4, NDUFB5, NDUFB6, NDUFB7, NDUFB8, NDUFB9, NDUFC1, NDUFC2, NDUFS1, NDUFS2, NDUFS3, NDUFS4, NDUFS5, NDUFS6, NDUFS7, NDUFS8, NDUFV1, NDUFV2, NDUFV3, UQCR10, UQCR11, UQCRB, UQCRC1, UQCRC2, UQCRFS1, UQCRH, UQCRQ

Column: jci-131-138267-s057.xlsx-S12-Unnamed_4; jci-131-138267-s057.xlsx-S13-Unnamed_4; jci-131-138267-s057.xlsx-S14-Unnamed_4; jci-131-138267-s057.xlsx-S15-Unnamed_4; jci-131-138267-s057.xlsx-S17-Unnamed_4
Caption: Supplemental Tables 1-19
Genes (68): ATP5MK, COX4I1, COX5A, COX5B, COX6A1, COX6B1, COX6C, COX7A2, COX7A2L, COX7C, COXFA4, CYC1, MT-ATP6, MT-ATP8, MT-CO1, MT-CO2, MT-CO3, MT-CYB, MT-ND1, MT-ND3, MT-ND4, MT-ND5, MT-ND6, NDUFA1, NDUFA10, NDUFA11, NDUFA12, NDUFA13, NDUFA2, NDUFA3, NDUFA5, NDUFA6, NDUFA7, NDUFA8, NDUFA9, NDUFAB1, NDUFB1, NDUFB10, NDUFB11, NDUFB2, NDUFB3, NDUFB4, NDUFB5, NDUFB6, NDUFB7, NDUFB8, NDUFB9, NDUFC1, NDUFC2, NDUFS1, NDUFS2, NDUFS3, NDUFS4, NDUFS5, NDUFS6, NDUFS7, NDUFS8, NDUFV1, NDUFV2, NDUFV3, UQCR10, UQCR11, UQCRB, UQCRC1, UQCRC2, UQCRFS1, UQCRH, UQCRQ

Column: jci-131-138267-s057.xlsx-S16-Gene_symbol
Caption: Supplemental Tables 1-19
Genes (10): DKK3, FGFR2, NDUFA7, NDUFB11, NDUFS4, NDUFS6, NDUFV3, PMEL, SLC9A6, TMED2

Column: jci-131-138267-s057.xlsx-S19-Unnamed_5
Caption: Supplemental Tables 1-19
Genes (10): CLPB, CLPX, DNAJA3, DNAJC11, DNAJC4, HSPA9, MTRF1, MTRF1L, NFS1, PLPBP
